Paper: PMC10680844
Gene lists read by software from the paper's tables and supplementary files (Rummagene). Names were converted to human gene symbols, whatever the organism studied; row order is not kept.

Column: media-3.xlsx-Data_Set_1-Unnamed_2
Caption: Sec61 complex were highly enriched in the infected lysate pull-downs (Fig. 5a; see also **Data Set 2**)
Genes (386): ACBD5, PDCD10, NUDT21, RPS23, CLTA, BMP2K, HNRNPM, RPL10A, RPL23, PPP2CA, SERBP1, HNRNPA2B1, PABPC1, RPL39, FABP4, RPL37A, XRN2, ADD1, MYADM, SRGAP2, PPP4R1, H1-10, RPL18, LIMA1, RPL29, RPL17, FLOT2, PPP4C, ACTG1, FABP5, STAMBPL1, RPL27A, MDK, RPS29, TMOD3, CLPP, ERH, RPL14, CAPZA1, GULP1, FXR1, CDC42BPB, SRRM2, RPL9, MATR3, ARPC3, ACTR2, ANAPC4, RPS19, CAPZA2, PLEC, RPL12, RPS5, MYO1E, DDX5, CLPX, C1QBP, PCBP2, RPS26, RPS3, HNRNPL, MAP1B, RPS17, PPIH, PIK3C2A, RPS24, NPM1, RPLP0, H4C1, DBN1, HNRNPA3, LRCH3, RPS6, CD14, HBE1, RPL30, RPS9, MYL6B, PRC1, HSPD1, CDC16, RIDA, GPRC5A, HIP1R, SEC61A1, RPS2, GNB2, RPL13, RAB11FIP1, NAP1L1, CTNNA1, RBMS2, HIP1, MVP, RTRAF, BYSL, ARPC4, DHX35, LARP1, PA2G4, AP2B1, IGF2BP1, GSN, TMPO, H1-5, DAB2, NUCLEOLIN, EFHD2, H2BC12, CAPRIN1, HADHB, H3-3A, RPS11, AHNAK, PRKAR2A, TLK2, AP2S1, TPM1, H1-0, TPM4, TRIM21, RPL37, RPS7, YWHAE, RBMX, MYO6, ZNF593, CAVIN1, PICALM, DCD, SLC25A5, IGF2BP3, CD59, AP2A2, CTTN, GNAI1, HNRNPA0, PGAM5, DPYSL2, ABCG2, RPS28, MKI67, RPL18A, STAU1, XRCC6, HMGA1, G3BP2, CDC27, RPS25, SPTBN1, MFGE8, RPL23A, MRPL12, AKR1C2, DSG2, SNRPD3, USP16, RPS3A, PUF60, PPP2R1A, RPLP1, GNG12, EHBP1, HADHA, CDC23, PPP1CB, SGPL1, CACNA2D1, BASP1, RPL7, EEF1A1, DLST, LYN, ANXA2, RPL8, PTBP1, PSME3, HSPA5, INF2, PAWR, RPS16, RPS15, RPL5, ECH1, TUBA1B, CLTC, RPS27A, GPC1, SNRPD1, TUBB, HSPA9, DDX3X, SNRPA, RPL22, CNTN1, G3BP1, PLS1, MSN, GLUL, CLTB, CCDC6, SIPA1L3, CLINT1, SYNCRIP, HSPA8, HNRNPUL1, ARPC2, TXN, COL18A1, JUP, SCEL, RPS21, ILF3, YBX1, RPS13, TACC2, HNRNPC, PLS3, TCOF1, PML, RPL3, KTN1, RPL7A, DOCK7, FAM120A, HBA1, EPS15L1, BLTP3B, IPO7, FAM91A1, FHOD1, NUDT5, FLII, HNRNPA1, PRKACA, ALDH1A1, SSB, PRNP, PLK1, RTCB, SRSF1, ACTR3, SNAP23, RAI14, QKI, EPN1, WTAP, SERPINC1, RPL15, RPL36, RPS15A, VTI1B, WDR83, RPL4, CAVIN2, THRAP3, FCHO2, ABCD3, HSPA1B, SPECC1, ARPC1B, HNRNPU, MPRIP, LMO7, RPL27, PTBP3, PDHA1, C4A, ELAVL1, PDHB, HNRNPAB, RPL13A, H2AC20, CTNND1, CAD, STRN, RPS4X, SVIL, LIMCH1, BANF1, SNRPB, RPL36A, SEC61B, TNS3, PYCR2, RPL22L1, RPL34, MYL6, DHX9, SPECC1L, CD109, PRDX1, FAU, RPL35A, DIMT1, NUMB, RPS8, NUDC, SPTAN1, GAPVD1, WDR11, OASL, REPS1, YWHAZ, RPL21, MRPL49, ALYREF, WDR55, FLNA, RPL35, KHDRBS1, LTF, LSM12, SLMAP, DENND1A, CAV1, UACA, RPL28, SNRPD2, RPS14, RCN1, HMGB1, DLD, SLIRP, DDX6, HP1BP3, MOB4, RPS10, CAPZB, SRP14, SART1, RPL19, AP2M1, ACTN4, STAMBP, DYNLL1, RPL38, PDHX, RPLP2, ZC3HAV1, H1-2, RPS18, S100A10, C11orf98, DLAT, GNB1, MISP, VAPA, RPL26, RPSA, RPL32, KPNA2, RPS20, SKA3, TJP1, STOM, DDX1, MYH9, DDX41, RPL11, MYL12B, GAK, C3, TPM2, HNRNPK, YBX3, CORO1C, RPL24, ILF2, EIF4E, PYCR1, NT5E, LRRFIP2, STK24, LGALS8, FLOT1, PPP1R12A, MRPS23, AP2A1, RPL31, SKA1, MAPRE1, LACTB, EIF4B, RPS12, CEACAM6
